Paper: PMC13532277
Gene lists read by software from the paper's tables and supplementary files (Rummagene). Names were converted to human gene symbols, whatever the organism studied; row order is not kept.

Column: spectrum.03593-25-s0002.xlsx-Table_S2-Unnamed_5
Genes (27): ADAM15, ARPIN, BPGM, CBX6, CELA1, CFI, CLEC10A, CR2, FBXL20, HDGFL2, HMOX1, HSD11B1L, HSD3B2, IGFBP3, IL7R, ITM2C, MRPS21, NEK3, OLFM4, P2RX1, PPP1R14A, PTGER2, SLC15A1, SLC5A1, SRFBP1, TNFSF9, ZDHHC14

Column: spectrum.03593-25-s0002.xlsx-Table_S3-Table_S3_Top_200_genes_positively_correlated_and_top_200_genes_negatively_correlated_with_CD8_gPC5
Genes (354): ABHD17C, ABI3, ABLIM1, ABTB3, ACOT7, ACSL5, ACSM3, ACTA2, ACTN1, ADAM15, ADAP1, ADGRE5, ADGRG5, ADPRM, ADRB2, AIM2, AK5, AKAP11, ALDH5A1, ANXA2, APEX1, APMAP, APOBEC3H, ARPC5L, ASCL2, ATL3, ATOSB, ATP1A1, B4GALT5, BACH2, BATF, BCKDHB, BCL2, BCL2L1, BIRC2, BZW2, C17orf58, C19orf12, C1orf21, C3AR1, CAMK4, CAPN1, CAPN7, CARD16, CASP3, CASZ1, CCL5, CCR7, CCT7, CD248, CD58, CD59, CD81, CDC14A, CDC50B, CDCA4, CDKN2AIP, CEBPA, CEP41, CEP78, CFL1, CHCHD7, CHMP2A, CHN2, CLDND2, CLIC1, CLIC3, CNN3, CNOT7, COL6A3, COMMD4, CRIP1, CRLF3, CX3CR1, DCLRE1A, DDA1, DENND1B, DENND5A, DGKA, DHX9, DNAJB11, DNASE2, DOK2, DPH5, DPY19L1, DSC1, DUS2, DUSP23, DYRK1A, ECRG4, EDAR, EEIG1, EFHD2, EIF2A, EIF2D, EIF3L, EIF3M, EIF4B, EIF4G2, ELOVL6, ENPP5, EOMES, EPB41, EPHA1, EPHX2, ERBIN, EZR, FAM117B, FAM171A1, FAM241A, FASLG, FBLN2, FBLN5, FBXO6, FCMR, FCRLB, FGR, FLNB, FOXD2, FXR1, GALK1, GLB1, GLIPR2, GNAQ, GNL3, GPBP1, GPN2, GPR68, GSTP1, GZMA, GZMH, HCST, HECTD3, HES6, HLA-DPA1, HMGN1, HNRNPA1, HNRNPK, HSP90AB1, HSPD1, IFNG, IGF1R, IL17RA, IL32, IL6ST, ILK, IMPDH2, IRF1, IRS2, ITPRIPL2, KLRD1, LAG3, LAMTOR2, LDLR, LDLRAP1, LEF1, LETMD1, LGALS1, LGMN, LGR6, LRRC8D, LRRN3, MAL, MAML2, MAN1C1, MAP1LC3A, MAP2K3, MAPK1, MARCKSL1, MATK, MCOLN2, METRNL, MIDN, MMP28, MSRB1, MXD4, MXRA7, MYC, NAA16, NABP1, NBEAL2, NCALD, NDFIP1, NEDD8, NELL2, NFKBIE, NICOL1, NKG7, NMUR1, NOG, NPC1, NPRL2, NR3C2, NRCAM, NSA2, NT5E, OASL, OAZ1, OSBPL5, OTUD4, OTULINL, OXNAD1, PABPC1, PABPC4, PAM, PAQR4, PASK, PATL2, PCBP2, PCMTD2, PCNP, PDCD6IP, PDE3B, PDE7A, PEDS1, PFN1, PFN2, PGAM1, PHTF1, PIK3IP1, PLAAT3, PLAG1, PLCG2, PLEK, PLEKHF1, PLEKHG3, PLEKHO2, POLR1E, POMP, PPM1K, PPP1R2, PPP2R2B, PPP2R5C, PPWD1, PRAG1, PREPL, PRKCA, PRR5L, PRSS23, PRXL2A, PSMB10, PSMB6, PTPA, PTTG1, RAB27B, RAB35, RAPGEF6, RBM26, RBM27, RCAN2, RCAN3, REG4, RETREG1, RGCC, RGS10, RGS19, RHBDF2, RHOC, RHOU, RIPK3, RNF121, RNF157, RNF38, RPL15, RPL22, RPL32, RPL4, RPL9, RPLP0, RPS2, RRP36, RUSC1, S100A11, S100A4, S100A6, SARAF, SATB1, SELENOS, SELL, SEPHS1, SHISA2, SIRPG, SLAMF6, SLAMF7, SLAMF8, SLC15A4, SLC16A10, SLC16A3, SLC1A5, SLC25A42, SLC27A3, SLC2A1, SLC2A8, SLC75A1, SLC7A6, SLCO4C1, SMUG1, SNRK, SPINK2, SPINT2, SPPL2A, SPSB3, SRXN1, ST13, STAT5B, STING1, STK17B, STOM, SUSD1, SYPL1, SYT11, TAF7, TAP1, TBC1D4, TBK1, TCEA3, TCF7, TCIRG1, TESC, TESPA1, TFAP4, TGFBR3, TMED1, TMEM123, TMEM204, TMEM87A, TNFRSF1B, TNFSF8, TNIP3, TOGARAM2, TOMM20, TOP1MT, TPST1, TPST2, TRABD2A, TRAF3IP2, TSPAN17, TSPO, TTC38, TXK, TXNDC17, USP10, VCL, VIPR1, WDR43, WDR54, WIPI1, XPOT, XRCC5, YARS1, YIPF1, ZC3HAV1, ZNHIT6, ZSCAN18

Column: spectrum.03593-25-s0002.xlsx-Table_S4-Unnamed_1
Genes (135): ABHD17C, ACSL6, ACSM3, ADPRM, ADSL, AHCY, AIF1, AK2, ALDH7A1, ALDOC, APEX1, AQP3, ASB13, BCAS4, BTF3, BZW2, C12orf57, C12orf76, C14orf93, C1QBP, CAMK4, CDCA7L, CENPV, CFAP68, CLMB, CRB3, CYB5A, CYB5D2, DAP3, DARS1, DCBLD1, DENND6B, DNPH1, DPEP2, DPH5, EBPL, EEF1B2, EIF2A, EIF3F, EIF3H, ETFB, EXOSC1, EXOSC5, FAM216A, FAM241B, FAM89A, FBL, FHIT, GAMT, HAPLN3, HEMK2, HINT1, IMPDH2, ISYNA1, ITM2C, JAML, KIF21A, KRT73, LAPTM4B, LETMD1, LGMN, LGTN, LINS1, LSR, LYRM4, MFGE8, MICOS10, MMP28, MRPL40, MYL5, NAT9, NBEAL2, NDRG2, NECAP2, NHP2, NOA1, NOPCHAP1, NOSIP, NPM3, NSA2, OCIAD2, OTULINL, OXNAD1, PADI4, PASK, PATE2, PDCD2, PLLP, POLR1D, POLR1E, PPP1R2, PPP4R1, PRDM1, PRMT5, PRXL2A, RCL1, RETREG1, RGL4, RGS10, RPL12, RPL15, RPL27, RPL32, RPL36, RPLP0, RPLP1, RPS29, RPS3, RPS5, RPS8, SAE1, SELL, SETMAR, SLC22A17, SLC27A5, SMARCD3, SMDT1, SNTB2, SPINK2, SPINT2, SSBP2, STRADB, TBC1D10A, TBC1D15, TFAP4, THYN1, TIMM9, TMEM14C, TMEM18, TOP1MT, TSPAN3, U2AF1L4, UBA52, UBE2E2, UTP4

Column: spectrum.03593-25-s0002.xlsx-Table_S4-Unnamed_2
Genes (142): ABLIM1, ABTB3, ACOT4, ACSS2, ACTN1, AHNAK, AIM2, AK5, ALDH5A1, ANXA2, AP1M1, ATP6V0E2, BACH2, BCL9, BEND5, BNIP3, CA6, CASP1, CCDC106, CCR7, CD248, CD58, CD59, CDK5R1, CELA1, CEP41, CERS6, CFH, CHKA, CHMP7, CLEC11A, CNN3, COL6A3, COQ8A, CYB561, CYP2J2, DENND5A, DOK2, DSC1, DUSP10, DUSP23, EBAG9, ECRG4, EDAR, EEF1A1, EEIG1, EFHD1, EIF3E, EIF4A2, EPHA1, EPHX2, FAM117B, FAM171A1, FAS, FBLN2, FBLN5, FBXO15, FHL2, FOXO1, GLIPR2, GNAQ, GSR, GSTP1, HSPD1, IFT38, IL15, IL32, KBTBD11, KCNMB4, KLF11, KLHDC8B, KLHL3, LARS1, LBH, LDLRAP1, LEF1, LGMN, LRRN3, MAL, MAN1C1, MAP1LC3A, MARCHF3, MMP28, MTHFD1L, MYB, MYC, NELL2, NFKB1, NMNAT3, NOG, NRCAM, NREP, NTAN1, PAICS, PAIP2, PAN2, PCED1B, PCSK5, PDE7A, PDE9A, PHGDH, PIK3IP1, PLAG1, PLPP1, PRAG1, PYCR2, RAB3GAP1, RBM11, RCBTB2, REG4, RETREG1, RGS19, RHOC, RHPN2, RPF2, RPL22, RPL28, S100A11, S100A4, SARAF, SATB1, SERPINE2, SHISA2, SLC16A10, SLC1A5, SLC7A6, SLC7A8, TBC1D4, TBXA2R, TCEA3, TPST1, TRABD2A, TRAF3IP2, TSPAN5, TTC9, TXK, URB2, VIPR1, ZC3HAV1, ZNF101, ZNF154, ZNF285
